Paper: PMC5308716
Source: Rummagene, which extracts columns of genes from supplementary tables. Genes are given as human symbols even where the study used another organism, and not in the table's order.

Column: oncotarget-07-62133-s003.docx-0-Target
Caption: The HELP-tagging data were verified using large-scale targeted bisulphite sequencing (Supplementary Figure S6, **Supplementary Table S4**)
Genes (35): ARMC7, JARID2, NFIX, CDKN2B, ADAMTS20, CDKN2A, TERT, PHKG1, FGFR2, GALR1, DAPK1, HLX, SIX6, MGMT, CPA1, CADM1, PTGDR, RASSF1, PHACTR3, KDM4B, GATA3, DYNC1I2, STX18, TP73, UNC5C, PAX3, H1-2, NCOR2, ZNF469, LY6K, RPS6KA2, KRT32, CMTM1, TCERG1L, CDH23

Column: oncotarget-07-62133-s002.docx-0-Unnamed_0
Caption: significant (p<10−10) representation of genes known to be targets of polycomb-mediated repression (Figure 3a, **Supplementary Table S2**)
Genes (96): VSIG2, PITX3, FOXD4L3, GRIN3A, NPY5R, GNA14, KCNA3, HOXD4, NRN1, BMP6, NPAS2, TMEFF2, RAB6C, CTNND2, PDE4DIP, DPP6, ZIC4, PAX1, TCF21, SLC6A11, BHLHE23, ACAN, TBX1, PLA2G7, HLF, HS3ST2, COL4A6, TRHDE, PAX3, WT1, OTOP3, PGM5, FIGLA, CWH43, PTGDR, NEUROG1, SCTR, MAPK4, GPC5, OLIG1, COLEC12, UNC5C, FOXD4L1, NKX6-2, TAFA4, GUCY2D, ZIC1, RBP7, KCNV1, GPR158, DBX2, KCNIP4, PDE10A, FOXD3, MEOX2, NPHS2, GFRA1, SLC10A4, SOX21, GSX1, RAX, TBXT, SHISA2, HOPX, SORCS1, ZAR1, NPAS1, MAP6, CACNA1B, PTGER2, FBXO39, KCNA5, PTPRT, ELAVL3, PAX6, OTX2, ADCY8, GPR6, FOXB1, PAX7, TLX1, LRRTM1, GRIA2, VIPR2, NEFH, SIAH3, CMTM2, MYB, CBLN4, NRG1, TTYH1, CNNM1, FGF13, IGFBP5, HOXC12, CAMK2B
